Source: Rummagene, which extracts columns of genes from supplementary tables. Genes are given as human symbols even where the study used another organism, and not in the table's order.

Genes (47): ADGRL2, AGMO, ALDH8A1, ANGPTL1, ANXA13, AOPEP, AZIN2, BCHE, BZW2, C16orf54, CCBE1, CCL24, CES3, CLEC11A, CYP7B1, DACT1, DCLK1, ENHO, FASN, GALNT8, GSTA1, HDAC10, HPS3, KCNH6, KIAA0513, KIF1A, LDLRAP1, LHFPL6, LIAT1, LNP1, LZTR1, NTF3, PLP1, PRAC1, PRR11, PTGFR, RAB19, RYR2, SELP, SFRP1, SOX2, SOX30, SP5, TNFRSF11B, TREML2, UBE2E2, WDR6
Column: oncotarget-12-767-s005.docx-0-Ensembl; oncotarget-12-767-s005.docx-0-HGNC

Genes (91): ADPRS, AGTRAP, AKR1A1, AKR7A2, ARHGEF16, ATAD3A, ATP13A2, ATP6V0B, AURKAIP1, B4GALT2, C1orf50, CAPZB, CPLANE2, CPTP, CROCC, DDOST, DHRS3, DPH2, DVL1, EFHD2, EIF3I, ELOVL1, ERI3, FBXO44, GALE, GNB1, GPATCH3, HECTD3, HMGCL, INTS11, IPO13, KDF1, KIAA2013, LDLRAP1, LRRC47, LSM10, LYPLA2, MARCKSL1, MECR, MED8, MFN2, MIIP, MRPL20, MRPL37, MRPS21, MUL1, NADK, NOC2L, NUDC, PANK4, PARS2, PEF1, PEX10, PEX14, PGD, PITHD1, PLEKHM2, PLOD1, PPIE, PRKCZ, PRXL2B, PSMB2, PUSL1, RCC1, RER1, RNF19B, RNF220, RPS6KA1, SDF4, SLC66A1, SMIM12, SZRD1, THAP3, TMEM125, TMEM201, TMEM222, TMEM39B, TMEM45B, TMEM52, TMEM53, TMEM54, TNFRSF1B, TOE1, TPRG1L, TRIM29, TRNAU1AP, UBE2J2, UROD, WRAP73, ZBTB17, ZDHHC18
Column: oncotarget-12-767-s007.xlsx-aliceblue-Module_Summary

Genes (92): ADPRS, AGTRAP, AKR1A1, AKR7A2, ARHGEF16, ATAD3A, ATP13A2, ATP6V0B, AURKAIP1, B4GALT2, C1orf50, CAPZB, CPLANE2, CPTP, CROCC, DDOST, DHRS3, DPH2, DVL1, EFHD2, EIF3I, ELOVL1, ERI3, FBXO44, GALE, GNB1, GPATCH3, HECTD3, HMGCL, INTS11, IPO13, KDF1, KIAA2013, LDLRAP1, LRRC47, LSM10, LYPLA2, MARCKSL1, MECR, MED8, MFN2, MIIP, MRPL20, MRPL37, MRPS21, MUL1, NADK, NBL1, NOC2L, NUDC, PANK4, PARS2, PEF1, PEX10, PEX14, PGD, PITHD1, PLEKHM2, PLOD1, PPIE, PRKCZ, PRXL2B, PSMB2, PUSL1, RCC1, RER1, RNF19B, RNF220, RPS6KA1, SDF4, SLC66A1, SMIM12, SZRD1, THAP3, TMEM125, TMEM201, TMEM222, TMEM39B, TMEM45B, TMEM52, TMEM53, TMEM54, TNFRSF1B, TOE1, TPRG1L, TRIM29, TRNAU1AP, UBE2J2, UROD, WRAP73, ZBTB17, ZDHHC18
Column: oncotarget-12-767-s007.xlsx-aliceblue-Unnamed_1

Genes (200): ABR, ACADVL, ADORA2B, AIF1L, ALDH3A1, ALDH3A2, ALKBH5, ANKFY1, AQP3, ARRB2, ASPHD2, ATP2A3, ATPAF2, AURKB, B9D1, BEAN1, BORCS6, C1QBP, CAMKK1, CAMTA2, CDKN1A, CENPV, CHRNB1, CHST6, CLDN7, CLUH, CNTROB, COPS3, COX10, CREB3L1, CRK, CSPG5, CTC1, CTDNEP1, CTNS, CXCL16, CYB5D2, DDB2, DHRS7B, DHX33, DNAH2, DPH1, DRG2, DVL2, EIF5A, EIF5AL1, ELAC2, ELP5, EMC6, EPN2, ERFE, FAM167A, FAM78B, FANCE, FFAR4, FIBCD1, FLII, FXR2, GEMIN4, GID4, GLOD4, GSN, HASPIN, HES2, HOXC4, HOXC6, IBA57, IER5, INPP5K, IRX3, ITGAE, KCNK6, KCNN2, KCTD11, KDM6B, KIAA0753, KIF1C, KIF26A, KLHL30, LAIR2, LINGO1, LLGL1, LPCAT1, LRP10, LRRC75A, MAP2K3, MAPK7, MBD1, MED11, MED9, METTL16, MFSD6L, MIEF2, MINK1, MNT, MOCOS, MPDU1, MPRIP, MRM3, MUC5AC, MUC5B, MUC6, MYBBP1A, MYO1C, MYRF, NAA38, NATD1, NCBP3, NCOR1, NDEL1, NEURL4, NT5M, NUP88, OSR1, OTUB2, PAFAH1B1, PARD6G, PELP1, PEMT, PER1, PFAS, PFN1, PHF23, PITPNA, PITPNC1, PLD2, PLD6, POLR2A, PRDM8, PRPF8, PRPSAP2, PSMB6, RABEP1, RAI1, RANGRF, RAP1GAP2, RCOR2, RILP, RIMS3, RNASEK, RNF167, RPA1, RPAIN, RPH3AL, SACK1G, SAT2, SCO1, SENP3, SGSM2, SHF, SHMT1, SHPK, SLC16A13, SLC25A11, SLC25A48, SLC4A11, SMG6, SMYD4, SNPH, SOX8, SPAG7, SPATA18, SQOR, SREBF1, ST6GALNAC2, TIMM22, TLCD3A, TMEM102, TMEM107, TMEM11, TMEM231, TMEM238L, TNFSF13, TNFSF9, TNK1, TOM1L2, TOP3A, TP53, TPGS2, TRAPPC1, TRIM16, TSR1, TTC19, TXNDC17, UBB, UBE2G1, ULBP2, ULBP3, USP22, USP43, VAMP2, VPS53, WDR81, WNT10B, WRAP53, YWHAE, ZMYND15, ZNF232, ZSWIM7, ZZEF1
Column: oncotarget-12-767-s007.xlsx-antiquewhite2-Module_Summary; oncotarget-12-767-s007.xlsx-antiquewhite2-Unnamed_1

Genes (18): AKR1E2, BCL2L10, C5orf52, EGF, EPM2AIP1, GPR19, HENMT1, KHDRBS3, MLH1, NHLRC1, PPP1R14D, PTPRD, RAB32, REN, RNLS, SLC35D3, SOX30, SPIN3
Column: oncotarget-12-767-s007.xlsx-blueviolet-Module_Summary; oncotarget-12-767-s007.xlsx-blueviolet-Unnamed_1

Genes (1138): AACS, AAMP, ABCB8, ABCB9, ABCD1, ABHD14B, ABHD17A, ABHD8, ACAD9, ACADS, ACD, ACTG1, ACTL8, ACTR1B, ACY3, ADA, ADAM15, ADAMTSL5, ADAT3, ADGRE5, ADGRL1, ADRA2C, AGPAT2, AIFM2, AK1, AK8, AKR7A3, AKT1S1, AKT2, ALDH16A1, ALDH3B1, ALDH3B2, ALDOA, ALG1, ALG3, ALKBH2, ALKBH7, AMDHD2, AMFR, AMH, ANKRD13B, ANKRD16, ANKRD39, ANKRD9, ANTKMT, ANXA11, AP1M1, AP2A1, AP2A2, AP3D1, APBA3, APC2, APRT, ARHGAP45, ARMC5, ARPC4, ARPC5L, ARRDC1, ARTN, ASCL2, ASIC1, ASPHD1, ASS1, ASTN2, ATF5, ATG4B, ATG4D, ATG9A, ATP13A1, ATP1A3, ATP5F1D, ATP5IF1, ATP9B, AUP1, AVPI1, AXIN1, AZIN2, B3GALT4, B3GALT6, B3GAT3, B3GNT3, B3GNT4, B3GNT8, B3GNT9, B4GALT7, BAD, BAG3, BAK1, BANP, BAX, BBC3, BBLN, BCAM, BCAR1, BCAT2, BCKDK, BCL2L12, BCL3, BCS1L, BICRA, BIK, BLOC1S3, BLOC1S4, BMP1, BMP8A, BOK, BOLA2B, BRD3OS, BRD4, BSG, BSPRY, BTBD2, C11orf96, C15orf61, C16orf95, C19orf25, C19orf44, C19orf47, C1QL1, C1orf122, C1orf216, C1orf53, C2CD4B, C2CD4C, C2CD4D, C8G, CA7, CABP1, CACFD1, CACNG8, CACTIN, CADM4, CALM3, CALR, CAMSAP3, CAPN15, CARD19, CARD9, CARHSP1, CARM1, CARS2, CBARP, CBLC, CBR1, CBR3, CC2D1A, CCDC102A, CCDC107, CCDC61, CCDC74A, CCDC74B, CCDC85B, CCDC9, CCNE1, CCNP, CCR10, CCS, CD151, CD320, CD70, CD81, CDA, CDC37, CDC42EP1, CDC42EP2, CDC42EP5, CDH3, CDKN1C, CDKN2A, CDKN2D, CDR2L, CDT1, CDX1, CEBPB, CEBPD, CEP89, CFAP410, CFD, CHADL, CHCHD10, CHERP, CHID1, CHMP1A, CHPF, CHST13, CHST4, CHST7, CHTF18, CIAO3, CIC, CILP2, CIMAP1B, CITED1, CITED4, CKB, CKMT1A, CKMT1B, CLCF1, CLCN1, CLDN14, CLPTM1, CLTB, CLU, CMTM7, CNDP2, CNFN, CNOT3, COLGALT1, COMTD1, COPS7B, COQ4, COQ8B, CORO7, COX5A, COX5B, COX8A, COXFA4L2, CPLX1, CRB3, CRTC1, CSKMT, CSNK1G2, CST3, CSTPP1, CTDP1, CTNNBIP1, CTSD, CTSF, CTU1, CTU2, CTXN1, CXXC1, CXXC5, CYB5R2, CYBA, CYP2S1, CYSTM1, DAPK3, DAZAP1, DBN1, DBP, DCAF15, DCPS, DCTD, DCXR, DDA1, DDX28, DDX41, DDX54, DEAF1, DECR2, DEDD2, DEF8, DEGS2, DGKZ, DHRS1, DHRS13, DHX34, DHX37, DIPK1B, DIS3L2, DMWD, DNAJA3, DNAJB12, DNAJC4, DNM2, DNPH1, DOCK6, DOHH, DOK1, DOLK, DOLPP1, DOT1L, DPF1, DPM2, DPP7, DPP9, DRD4, DTX2, DUS2, DUS3L, DUSP14, DUSP15, DUSP8, DYNC2I2, DYRK1B, E4F1, EBF4, ECHS1, ECI1, EDF1, EEF1A2, EEF2, EEF2KMT, EEFSEC, EFNA2, EGFL7, EIF1AY, EIF2B4, EIF4EBP1, ELAVL1, ELFN1, ELL, ELMO3, ELOB, EMC10, EMP2, ENDOG, ENO1, ENTPD2, ENTR1, EPHA1, EPHA2, EPHB3, EPHX3, EPN1, EPOP, EPS15L1, ERCC2, ERF, EVA1B, EVA1C, EZR, F12, FA2H, FAAH, FAAP20, FADD, FADS3, FAHD1, FAM131B, FAM131C, FAM234A, FAM43A, FAM50B, FAM89B, FANCG, FARSA, FASTK, FBP1, FBRSL1, FBXL12, FBXL14, FBXL15, FBXO2, FBXO46, FBXO6, FBXW5, FDXR, FEM1A, FGFBP3, FGFRL1, FIZ1, FJX1, FKBP8, FKRP, FLOT2, FLYWCH1, FLYWCH2, FNDC11, FOSL1, FOXO6, FOXRED1, FPGS, FSD1, FSTL3, FTH1, FUT1, FUT2, FUZ, FXYD5, FZD2, FZD9, FZR1, G0S2, GADD45G, GADD45GIP1, GAL3ST1, GAMT, GAREM2, GARIN5A, GAS2L1, GAS6, GATAD2A, GCAT, GFER, GIPC1, GLTPD2, GMIP, GMPPA, GMPR, GNA11, GNPTG, GPI, GPR3, GPR35, GPRC5A, GPRC5C, GPRIN1, GPRIN2, GPX1, GPX4, GRIN2D, GRK6, GRWD1, GSK3A, GSTM1, GSTM4, GSTP1, GTF2F1, GTF3C5, GTPBP3, GYS1, H1-10, H2AC20, H2AC25, H2AX, HAAO, HAGH, HAGHL, HARS1, HBA2, HCFC1, HCFC1R1, HCN2, HDGFL2, HES4, HKDC1, HMG20B, HMGA1, HMOX2, HNRNPA0, HOMER3, HPCA, HPCAL1, HPS6, HRAS, HS3ST1, HSD11B1L, HSD3B7, HSPB1, HTRA2, HYAL3, IDH2, IER5L, IFI27L1, IFITM10, IGFBP4, IGSF9B, IL17RC, IL32, IMPA2, IMPDH1, INAFM1, INKA1, IRF2BP1, IRF3, ISYNA1, ITM2C, ITPKC, JAG2, JMJD8, JSRP1, JUND, JUP, KATNB1, KAZALD1, KCNG1, KCNH4, KCNJ12, KCNK1, KCNK15, KCNK7, KCNN4, KCNQ1, KCTD17, KCTD5, KDELR1, KDM4B, KHK, KLC2, KLC3, KLF16, KLF2, KLHL26, KLHL35, KMT2B, KNDC1, KPTN, KREMEN2, KRI1, KRT7, KRT86, KRTCAP3, KXD1, LDHD, LDLR, LENG1, LENG9, LHPP, LIPE, LMAN2, LMF1, LMTK1, LMTK3, LOC102724023, LOC102724159, LONP1, LPAR2, LRFN1, LRFN3, LRFN4, LRG1, LRP3, LRRC26, LRRC46, LSM4, LSR, LTBP3, LTBR, LYPD5, LZTS2, MACROD1, MAD2L2, MALL, MAMSTR, MAN1B1, MAN2B1, MAP1S, MAP2K7, MAP3K10, MAP7D1, MARCHF3, MARCHF9, MARK4, MAST1, MAZ, MBD3, MBLAC1, MBOAT7, MCOLN1, MCRIP2, MDK, MED16, MED25, MED26, MED27, MED29, MELTF, MESP1, METRN, METRNL, METTL26, METTL27, MEX3D, MFSD12, MFSD2A, MGAT1, MGMT, MGRN1, MIB2, MIDN, MIER2, MLLT1, MLST8, MMP15, MMP17, MNX1, MOB2, MOB3A, MPG, MPND, MPST, MRM1, MROH6, MRPL23, MRPL28, MRPL41, MRPS2, MRPS34, MSRB1, MT1A, MT1E, MT1F, MT1G, MT1H, MT1M, MT1X, MT2A, MTLN, MVD, MYDGF, MYH14, MYO9B, MYPOP, MZT2A, MZT2B, NAA60, NAB2, NACC1, NAGPA, NAIF1, NANOS3, NAPA, NAPRT, NAT14, NCDN, NCF4, NCLN, NCOR2, NCS1, NDRG4, NDUFA8, NDUFB10, NDUFS6, NDUFS8, NDUFV1, NDUFV3, NECTIN2, NECTIN4, NELFB, NFIC, NFKBIB, NFKBIE, NFKBIL1, NHERF2, NICOL1, NINJ1, NLE1, NLRP6, NMB, NME3, NME4, NMRAL1, NMU, NPAS1, NPRL3, NPW, NR1D1, NR1H2, NR1H3, NR2F6, NRBP1, NRGN, NRM, NRTN, NTHL1, NTMT1, NUBP1, NUBP2, NUCB1, NUDT14, NUDT16L1, NUDT8, NUMBL, NUP62, NUPR1, NXPH4, OBSCN, OCEL1, ORAI3, OSGIN1, OXER1, P2RX4, P2RY11, PACS1, PACSIN3, PAF1, PAK4, PAM16, PAOX, PAQR4, PARD6A, PAXX, PCBP1, PCBP4, PCYT2, PDE4A, PDF, PDLIM2, PDXK, PDXP, PDZK1IP1, PELI3, PEX11G, PFKL, PFKP, PGAP2, PGAP6, PGLS, PGP, PHETA1, PHF19, PHGR1, PHLDA2, PHPT1, PI3, PIAS4, PIERCE1, PIGQ, PIK3R2, PIM3, PIP5K1C, PITX1, PKMYT1, PKN1, PKP3, PLA2G10, PLAAT2, PLAAT3, PLAUR, PLD3, PLEKHH3, PLK3, PLPP2, PLXNA1, PMPCA, PNKD, PNKP, PNPLA2, PNPLA6, PODXL2, POLD1, POLR2L, POLR3K, POLRMT, POMGNT2, POMT1, PPAN, PPDPF, PPFIA3, PPM1G, PPM1J, PPP1R12C, PPP1R37, PPP2R1A, PPP2R2D, PPP2R3B, PPP5C, PPP6R1, PRELID1, PRELID3A, PRKCSH, PRKD2, PRMT7, PRODH, PRPF31, PRR12, PRR19, PRR7, PRRG2, PRRT3, PRX, PSCA, PSMB10, PSMB7, PSMG4, PSPN, PTBP1, PTDSS2, PTGES2, PTOV1, PTPRS, PWWP2B, PWWP3A, PYCARD, QDPR, QPCTL, R3HDM4, RAB11B, RAB11FIP3, RAB19, RAB35, RAB3A, RAB3D, RAB40C, RAB4B, RABAC1, RAC2, RAC3, RAD23A, RANBP3, RAP2B, RARG, RASAL1, RASGEF1A, RASL11A, RASSF7, RAVER1, RBFA, RBM10, RBM42, RDH13, RDH16, REEP6, RELB, REX1BD, REXO1, REXO4, RFX1, RGS19, RHBDL1, RHOC, RHOD, RHOT2, RHOV, RILPL1, RIN1, RMI2, RMND5B, RNASEH2C, RNASET2, RNF122, RNF126, RNF208, RNF223, RNH1, RNPEPL1, RNPS1, ROGDI, RPL13, RPL39L, RPLP1, RPP25, RPS4Y1, RPS6KB2, RPUSD1, RRAD, RRAS, RRP1, RTN4R, RTN4RL2, SAC3D1, SAFB2, SAMD1, SARDH, SAXO5, SBNO2, SCAF1, SCAMP4, SCAND1, SCARA3, SDC1, SDF2L1, SDHA, SDHAF1, SELENOM, SERGEF, SERINC2, SERPINB6, SERPINH1, SERTAD1, SEZ6L2, SF3A2, SGTA, SH2B2, SH2D2A, SH3BGRL3, SH3GL1, SHB, SHKBP1, SIGIRR, SIL1, SIN3B, SIPA1, SIRT6, SIX5, SLC16A3, SLC19A1, SLC25A22, SLC25A4, SLC27A4, SLC2A4RG, SLC2A6, SLC2A8, SLC35A4, SLC35F6, SLC38A5, SLC39A13, SLC39A3, SLC41A3, SLC43A2, SLC48A1, SLC50A1, SLC52A1, SLC5A2, SLC66A2, SLC68A1, SLC6A20, SLC75A1, SLC7A4, SLC8B1, SLPI, SLX9, SMARCA4, SMCO4, SMG9, SMIM1, SMIM32, SMKR1, SMPD2, SMPDL3B, SNAI1, SNORC, SNRNP25, SNRNP70, SNRPA, SOCS1, SOD1, SOD3, SOWAHD, SOX12, SOX18, SPACA9, SPATA2L, SPATC1L, SPC24, SPHK2, SPMIP6, SPNS1, SPNS2, SPNS3, SPRYD3, SRM, SRMS, SRRT, SSBP4, SSH3, SSNA1, SSTR5, ST6GALNAC4, STAP2, STING1, STK11, STK25, STK32C, STRN4, STUB1, STXBP2, SUGP1, SUPT4H1, SURF2, SURF4, SUSD2, SUSD3, SWI5, SYCE1L, SYMPK, SYN1, SYNGR3, SYP, SYT8, TAPBP, TAPBPL, TBC1D10B, TBL3, TCEA2, TCF3, TEDC2, TEKTIP1, TELO2, TENT5B, TESK1, TFAP2A, TFAP4, TFF1, TFF3, TFR2, THAP4, THAP8, THOC6, THOP1, TICAM1, TIMM29, TIMM44, TIMP1, TINAGL1, TKFC, TLCD1, TLE1, TLE5, TLNRD1, TM7SF2, TMC6, TMED3, TMED9, TMEM121, TMEM132A, TMEM134, TMEM145, TMEM158, TMEM160, TMEM161A, TMEM177, TMEM186, TMEM238, TMEM250, TMEM253, TMEM259, TMPRSS3, TNFRSF12A, TNFRSF1A, TNPO2, TOLLIP, TOMM40, TOR2A, TP53I11, TP53I13, TP73, TPGS1, TPRA1, TPRN, TRADD, TRAF2, TRAF7, TRAP1, TRAPPC12, TRAPPC5, TRIM28, TRIM8, TRIP10, TRIP6, TRIR, TRMT1, TRNP1, TRPM2, TRPM4, TSEN34, TSLIG3C, TSPAN14, TSPAN15, TSPAN17, TSPO, TSR3, TSSC4, TST, TTYH3, TUBB2A, TUBB3, TUBB4B, TUBGCP2, TXNL4A, TYK2, TYSND1, U2AF2, UBAC1, UBALD1, UBALD2, UBE2I, UBE2M, UBE2S, UBTD1, UBXN6, UCK1, UNC119, UNC13D, UNC93B1, UPF1, UPK3A, UPP1, UQCC4, URM1, UROS, USF2, VEGFB, VGF, VPS37B, VPS37D, VRK3, VSIG10L, VWA1, WDR24, WDR4, WDR54, WDR83, WIZ, WNT10A, WTIP, XKR8, XRCC1, YBEY, YBX3, YDJC, YJU2, ZBTB45, ZBTB7A, ZC3HAV1L, ZDHHC12, ZDHHC14, ZDHHC16, ZDHHC24, ZDHHC8, ZFAND2B, ZFPM1, ZG16B, ZMYND19, ZNF205, ZNF213, ZNF219, ZNF296, ZNF324, ZNF324B, ZNF358, ZNF408, ZNF414, ZNF428, ZNF444, ZNF446, ZNF48, ZNF503, ZNF511, ZNF524, ZNF526, ZNF574, ZNF575, ZNF576, ZNF579, ZNF580, ZNF593, ZNF598, ZNF628, ZNF653, ZNF668, ZNF688, ZNF703, ZNF74, ZNF771, ZNF777, ZNF784, ZNF787, ZNF837, ZNF865, ZNHIT2, ZNRF1, ZSCAN22, ZSWIM4, ZSWIM9, ZYX
Column: oncotarget-12-767-s007.xlsx-brown4-Module_Summary

Genes (1139): AACS, AAMP, ABCB8, ABCB9, ABCD1, ABHD14B, ABHD17A, ABHD8, ACAD9, ACADS, ACD, ACTG1, ACTL10, ACTL8, ACTR1B, ACY3, ADA, ADAM15, ADAMTSL5, ADAT3, ADGRE5, ADGRL1, ADRA2C, AGPAT2, AIFM2, AK1, AK8, AKR7A3, AKT1S1, AKT2, ALDH16A1, ALDH3B1, ALDH3B2, ALDOA, ALG1, ALG3, ALKBH2, ALKBH7, AMDHD2, AMFR, AMH, ANKRD13B, ANKRD16, ANKRD39, ANKRD9, ANTKMT, ANXA11, AP1M1, AP2A1, AP2A2, AP3D1, APBA3, APC2, APRT, ARHGAP45, ARMC5, ARPC4, ARPC5L, ARRDC1, ARTN, ASCL2, ASIC1, ASPHD1, ASS1, ASTN2, ATF5, ATG4B, ATG4D, ATG9A, ATP13A1, ATP1A3, ATP5F1D, ATP5IF1, ATP9B, AUP1, AVPI1, AXIN1, AZIN2, B3GALT4, B3GALT6, B3GAT3, B3GNT3, B3GNT4, B3GNT8, B3GNT9, B4GALT7, BAD, BAG3, BAK1, BANP, BAX, BBC3, BBLN, BCAM, BCAR1, BCAT2, BCKDK, BCL2L12, BCL3, BCS1L, BICRA, BIK, BLOC1S3, BLOC1S4, BMP1, BMP8A, BOK, BOLA2B, BRD3OS, BRD4, BSG, BSPRY, BTBD2, C11orf96, C15orf61, C16orf95, C19orf25, C19orf44, C19orf47, C1QL1, C1orf122, C1orf216, C1orf53, C2CD4B, C2CD4C, C2CD4D, C8G, CA7, CABP1, CACFD1, CACNG8, CACTIN, CADM4, CALM3, CALR, CAMSAP3, CAPN15, CARD19, CARD9, CARHSP1, CARM1, CARS2, CBARP, CBLC, CBR1, CBR3, CC2D1A, CCDC102A, CCDC107, CCDC61, CCDC74A, CCDC74B, CCDC85B, CCDC9, CCNE1, CCNP, CCR10, CCS, CD151, CD320, CD70, CD81, CDA, CDC37, CDC42EP1, CDC42EP2, CDC42EP5, CDH3, CDKN1C, CDKN2A, CDKN2D, CDR2L, CDT1, CDX1, CEBPB, CEBPD, CEP89, CFAP410, CFD, CHADL, CHCHD10, CHERP, CHID1, CHMP1A, CHPF, CHST13, CHST4, CHST7, CHTF18, CIAO3, CIC, CILP2, CIMAP1B, CITED1, CITED4, CKB, CKMT1A, CKMT1B, CLCF1, CLCN1, CLDN14, CLPTM1, CLTB, CLU, CMTM7, CNDP2, CNFN, CNOT3, COLGALT1, COMTD1, COPS7B, COQ4, COQ8B, CORO7, COX5A, COX5B, COX8A, COXFA4L2, CPLX1, CRB3, CRTC1, CSKMT, CSNK1G2, CST3, CSTPP1, CTDP1, CTNNBIP1, CTSD, CTSF, CTU1, CTU2, CTXN1, CXXC1, CXXC5, CYB5R2, CYBA, CYP2S1, CYSTM1, DAPK3, DAZAP1, DBN1, DBP, DCAF15, DCPS, DCTD, DCXR, DDA1, DDX28, DDX41, DDX54, DEAF1, DECR2, DEDD2, DEF8, DEGS2, DGKZ, DHRS1, DHRS13, DHX34, DHX37, DIPK1B, DIS3L2, DMWD, DNAJA3, DNAJB12, DNAJC4, DNM2, DNPH1, DOCK6, DOHH, DOK1, DOLK, DOLPP1, DOT1L, DPF1, DPM2, DPP7, DPP9, DRD4, DTX2, DUS2, DUS3L, DUSP14, DUSP15, DUSP8, DYNC2I2, DYRK1B, E4F1, EBF4, ECHS1, ECI1, EDF1, EEF1A2, EEF2, EEF2KMT, EEFSEC, EFNA2, EGFL7, EIF1AY, EIF2B4, EIF4EBP1, ELAVL1, ELFN1, ELL, ELMO3, ELOB, EMC10, EMP2, ENDOG, ENO1, ENTPD2, ENTR1, EPHA1, EPHA2, EPHB3, EPHX3, EPN1, EPOP, EPS15L1, ERCC2, ERF, EVA1B, EVA1C, EZR, F12, FA2H, FAAH, FAAP20, FADD, FADS3, FAHD1, FAM131B, FAM131C, FAM234A, FAM43A, FAM50B, FAM89B, FANCG, FARSA, FASTK, FBP1, FBRSL1, FBXL12, FBXL14, FBXL15, FBXO2, FBXO46, FBXO6, FBXW5, FDXR, FEM1A, FGFBP3, FGFRL1, FIZ1, FJX1, FKBP8, FKRP, FLOT2, FLYWCH1, FLYWCH2, FNDC11, FOSL1, FOXO6, FOXRED1, FPGS, FSD1, FSTL3, FTH1, FUT1, FUT2, FUZ, FXYD5, FZD2, FZD9, FZR1, G0S2, GADD45G, GADD45GIP1, GAL3ST1, GAMT, GAREM2, GARIN5A, GAS2L1, GAS6, GATAD2A, GCAT, GFER, GIPC1, GLTPD2, GMIP, GMPPA, GMPR, GNA11, GNPTG, GPI, GPR3, GPR35, GPRC5A, GPRC5C, GPRIN1, GPRIN2, GPX1, GPX4, GRIN2D, GRK6, GRWD1, GSK3A, GSTM1, GSTM4, GSTP1, GTF2F1, GTF3C5, GTPBP3, GYS1, H1-10, H2AC20, H2AC25, H2AX, HAAO, HAGH, HAGHL, HARS1, HBA2, HCFC1, HCFC1R1, HCN2, HDGFL2, HES4, HKDC1, HMG20B, HMGA1, HMOX2, HNRNPA0, HOMER3, HPCA, HPCAL1, HPS6, HRAS, HS3ST1, HSD11B1L, HSD3B7, HSPB1, HTRA2, HYAL3, IDH2, IER5L, IFI27L1, IFITM10, IGFBP4, IGSF9B, IL17RC, IL32, IMPA2, IMPDH1, INAFM1, INKA1, IRF2BP1, IRF3, ISYNA1, ITM2C, ITPKC, JAG2, JMJD8, JSRP1, JUND, JUP, KATNB1, KAZALD1, KCNG1, KCNH4, KCNJ12, KCNK1, KCNK15, KCNK7, KCNN4, KCNQ1, KCTD17, KCTD5, KDELR1, KDM4B, KHK, KLC2, KLC3, KLF16, KLF2, KLHL26, KLHL35, KMT2B, KNDC1, KPTN, KREMEN2, KRI1, KRT7, KRT86, KRTCAP3, KXD1, LDHD, LDLR, LENG1, LENG9, LHPP, LIPE, LMAN2, LMF1, LMTK1, LMTK3, LOC102724023, LONP1, LPAR2, LRFN1, LRFN3, LRFN4, LRG1, LRP3, LRRC26, LRRC46, LSM4, LSR, LTBP3, LTBR, LYPD5, LZTS2, MACROD1, MAD2L2, MALL, MAMSTR, MAN1B1, MAN2B1, MAP1S, MAP2K7, MAP3K10, MAP7D1, MARCHF3, MARCHF9, MARK4, MAST1, MAZ, MBD3, MBLAC1, MBOAT7, MCOLN1, MCRIP2, MDK, MED16, MED25, MED26, MED27, MED29, MELTF, MESP1, METRN, METRNL, METTL26, METTL27, MEX3D, MFSD12, MFSD2A, MGAT1, MGMT, MGRN1, MIB2, MIDN, MIER2, MLLT1, MLST8, MMP15, MMP17, MNX1, MOB2, MOB3A, MPG, MPND, MPST, MRM1, MROH6, MRPL23, MRPL28, MRPL41, MRPS2, MRPS34, MSRB1, MT1A, MT1E, MT1F, MT1G, MT1H, MT1M, MT1X, MT2A, MTLN, MVD, MYDGF, MYH14, MYO9B, MYPOP, MZT2A, MZT2B, NAA60, NAB2, NACC1, NAGPA, NAIF1, NANOS3, NAPA, NAPRT, NAT14, NCDN, NCF4, NCLN, NCOR2, NCS1, NDRG4, NDUFA8, NDUFB10, NDUFS6, NDUFS8, NDUFV1, NDUFV3, NECTIN2, NECTIN4, NELFB, NFIC, NFKBIB, NFKBIE, NFKBIL1, NHERF2, NICOL1, NINJ1, NLE1, NLRP6, NMB, NME3, NME4, NMRAL1, NMU, NPAS1, NPRL3, NPW, NR1D1, NR1H2, NR1H3, NR2F6, NRBP1, NRGN, NRM, NRTN, NTHL1, NTMT1, NUBP1, NUBP2, NUCB1, NUDT14, NUDT16L1, NUDT8, NUMBL, NUP62, NUPR1, NXPH4, OBSCN, OCEL1, ORAI3, OSGIN1, OXER1, P2RX4, P2RY11, PACS1, PACSIN3, PAF1, PAK4, PAM16, PAOX, PAQR4, PARD6A, PAXX, PCBP1, PCBP4, PCYT2, PDE4A, PDF, PDLIM2, PDXK, PDXP, PDZK1IP1, PELI3, PEX11G, PFKL, PFKP, PGAP2, PGAP6, PGLS, PGP, PHETA1, PHF19, PHGR1, PHLDA2, PHPT1, PI3, PIAS4, PIERCE1, PIGQ, PIK3R2, PIM3, PIP5K1C, PITX1, PKMYT1, PKN1, PKP3, PLA2G10, PLAAT2, PLAAT3, PLAUR, PLD3, PLEKHH3, PLK3, PLPP2, PLXNA1, PMPCA, PNKD, PNKP, PNPLA2, PNPLA6, PODXL2, POLD1, POLR2L, POLR3K, POLRMT, POMGNT2, POMT1, PPAN, PPDPF, PPFIA3, PPM1G, PPM1J, PPP1R12C, PPP1R37, PPP2R1A, PPP2R2D, PPP2R3B, PPP5C, PPP6R1, PRELID1, PRELID3A, PRKCSH, PRKD2, PRMT7, PRODH, PRPF31, PRR12, PRR19, PRR7, PRRG2, PRRT3, PRX, PSCA, PSMB10, PSMB7, PSMG4, PSPN, PTBP1, PTDSS2, PTGES2, PTOV1, PTPRS, PWWP2B, PWWP3A, PYCARD, QDPR, QPCTL, R3HDM4, RAB11B, RAB11FIP3, RAB19, RAB35, RAB3A, RAB3D, RAB40C, RAB4B, RABAC1, RAC2, RAC3, RAD23A, RANBP3, RAP2B, RARG, RASAL1, RASGEF1A, RASL11A, RASSF7, RAVER1, RBFA, RBM10, RBM42, RDH13, RDH16, REEP6, RELB, REX1BD, REXO1, REXO4, RFLNA, RFX1, RGS19, RHBDL1, RHOC, RHOD, RHOT2, RHOV, RILPL1, RIN1, RMI2, RMND5B, RNASEH2C, RNASET2, RNF122, RNF126, RNF208, RNF223, RNH1, RNPEPL1, RNPS1, ROGDI, RPL13, RPL39L, RPLP1, RPP25, RPS4Y1, RPS6KB2, RPUSD1, RRAD, RRAS, RRP1, RTN4R, RTN4RL2, SAC3D1, SAFB2, SAMD1, SARDH, SAXO5, SBNO2, SCAF1, SCAMP4, SCAND1, SCARA3, SDC1, SDF2L1, SDHA, SDHAF1, SELENOM, SERGEF, SERINC2, SERPINB6, SERPINH1, SERTAD1, SEZ6L2, SF3A2, SGTA, SH2B2, SH2D2A, SH3BGRL3, SH3GL1, SHB, SHKBP1, SIGIRR, SIL1, SIN3B, SIPA1, SIRT6, SIX5, SLC16A3, SLC19A1, SLC25A22, SLC25A4, SLC27A4, SLC2A4RG, SLC2A6, SLC2A8, SLC35A4, SLC35F6, SLC38A5, SLC39A13, SLC39A3, SLC41A3, SLC43A2, SLC48A1, SLC50A1, SLC52A1, SLC5A2, SLC66A2, SLC68A1, SLC6A20, SLC75A1, SLC7A4, SLC8B1, SLPI, SLX9, SMARCA4, SMCO4, SMG9, SMIM1, SMIM32, SMKR1, SMPD2, SMPDL3B, SNAI1, SNORC, SNRNP25, SNRNP70, SNRPA, SOCS1, SOD1, SOD3, SOWAHD, SOX12, SOX18, SPACA9, SPATA2L, SPATC1L, SPC24, SPHK2, SPMIP6, SPNS1, SPNS2, SPNS3, SPRYD3, SRM, SRMS, SRRT, SSBP4, SSH3, SSNA1, SSTR5, ST6GALNAC4, STAP2, STING1, STK11, STK25, STK32C, STRN4, STUB1, STXBP2, SUGP1, SUPT4H1, SURF2, SURF4, SUSD2, SUSD3, SWI5, SYCE1L, SYMPK, SYN1, SYNGR3, SYP, SYT8, TAPBP, TAPBPL, TBC1D10B, TBL3, TCEA2, TCF3, TEDC2, TEKTIP1, TELO2, TENT5B, TESK1, TFAP2A, TFAP4, TFF1, TFF3, TFR2, THAP4, THAP8, THOC6, THOP1, TICAM1, TIMM29, TIMM44, TIMP1, TINAGL1, TKFC, TLCD1, TLE1, TLE5, TLNRD1, TM7SF2, TMC6, TMED3, TMED9, TMEM121, TMEM132A, TMEM134, TMEM145, TMEM158, TMEM160, TMEM161A, TMEM177, TMEM186, TMEM238, TMEM250, TMEM253, TMEM259, TMPRSS3, TNFRSF12A, TNFRSF1A, TNPO2, TOLLIP, TOMM40, TOR2A, TP53I11, TP53I13, TP73, TPGS1, TPRA1, TPRN, TRADD, TRAF2, TRAF7, TRAP1, TRAPPC12, TRAPPC5, TRIM28, TRIM8, TRIP10, TRIP6, TRIR, TRMT1, TRNP1, TRPM2, TRPM4, TSEN34, TSLIG3C, TSPAN14, TSPAN15, TSPAN17, TSPO, TSR3, TSSC4, TST, TTYH3, TUBB2A, TUBB3, TUBB4B, TUBGCP2, TXNL4A, TYK2, TYSND1, U2AF2, UBAC1, UBALD1, UBALD2, UBE2I, UBE2M, UBE2S, UBTD1, UBXN6, UCK1, UNC119, UNC13D, UNC93B1, UPF1, UPK3A, UPP1, UQCC4, URM1, UROS, USF2, VEGFB, VGF, VPS37B, VPS37D, VRK3, VSIG10L, VWA1, WDR24, WDR4, WDR54, WDR83, WIZ, WNT10A, WTIP, XKR8, XRCC1, YBEY, YBX3, YDJC, YJU2, ZBTB45, ZBTB7A, ZC3HAV1L, ZDHHC12, ZDHHC14, ZDHHC16, ZDHHC24, ZDHHC8, ZFAND2B, ZFPM1, ZG16B, ZMYND19, ZNF205, ZNF213, ZNF219, ZNF296, ZNF324, ZNF324B, ZNF358, ZNF408, ZNF414, ZNF428, ZNF444, ZNF446, ZNF48, ZNF503, ZNF511, ZNF524, ZNF526, ZNF574, ZNF575, ZNF576, ZNF579, ZNF580, ZNF593, ZNF598, ZNF628, ZNF653, ZNF668, ZNF688, ZNF703, ZNF74, ZNF771, ZNF777, ZNF784, ZNF787, ZNF837, ZNF865, ZNHIT2, ZNRF1, ZSCAN22, ZSWIM4, ZSWIM9, ZYX
Column: oncotarget-12-767-s007.xlsx-brown4-Unnamed_1

Paper: PMC8057268 (part 1 of 2)
